Paper: PMC9329921
Gene lists read by software from the paper's tables and supplementary files (Rummagene). Names were converted to human gene symbols, whatever the organism studied; row order is not kept.

Column: Table1.XLSX-corResult-Gene2
Caption: Click here for additional data file
Genes (6): METTL16 METTL3 VIRMA ZC3H13 CBLL1 METTL14

Column: Table3.XLSX-diffGeneExp-ID
Caption: Click here for additional data file
Genes (22): ALKBH5 VIRMA YTHDF2 HNRNPC IGFBP1 METTL3 YTHDF1 IGFBP2 IGFBP3 YTHDC2 ZC3H13 YTHDF3 ELAVL1 RBM15 CBLL1 HNRNPA2B1 RBMX IGF2BP1 METTL14 FMR1 WTAP YTHDC1
